Gene lists read by software from the paper's tables and supplementary files (Rummagene). Names were converted to human gene symbols, whatever the organism studied; row order is not kept.

Genes (6): C3, CD4, CD68, CD8A, PECAM1, PTX3
Column: ijms-20-04599.nxml--Protein
Caption: in WT mice (Figure 2D–F). Morphometric data are reported in Figure 2C,F and in **Table 1**  Summary of the morphometric analysis performed on immunohistochemistry slidesPTX3CD31TryptaseCD68CD4CD8C3

Paper: PMC6770794
